Source: Rummagene, which extracts columns of genes from supplementary tables. Genes are given as human symbols even where the study used another organism, and not in the table's order.

Genes (49): ITGA4, CDH1, ICAM1, ITGAM, CTNND2, MMP12, MMP15, PECAM1, LAMC1, MMP1, COL14A1, ITGA6, LAMB3, MMP11, CTNNA1, SELE, MMP7, SELP, RPLP0, GAPDH, NCAM1, LAMA2, CTNNB1, VTN, SELL, ITGB4, COL6A1, VCAM1, ADAMTS1, HAS1, MMP16, CNTN1, ITGAL, TIMP2, B2M, ADAMTS8, ECM1, CD44, CTNND1, LAMA1, LAMA3, LAMB1, CLEC3B, MMP9, SGCE, MMP8, SPG7, HPRT1, ITGA8
Column: mmc1.pdf-1-MMP10

Paper: PMC12828148
